Paper: PMC4626441
Source: Rummagene, which extracts columns of genes from supplementary tables. Genes are given as human symbols even where the study used another organism, and not in the table's order.

Column: nihms673899.nxml--Unnamed_0
Genes (6): IFNA1, IL10, IL17A, IL1B, IL6, TNF
